Paper: PMC11775367
Gene lists read by software from the paper's tables and supplementary files (Rummagene). Names were converted to human gene symbols, whatever the organism studied; row order is not kept.

Column: 12672_2025_1841_MOESM1_ESM.xlsx-Table_S1-Unnamed_3
Genes (103): AAK1 ABCA5 ACACB AIM2 ALOX12 ALOX5 ANKRD22 ARHGAP29 BMAL2 CACNA2D4 CBX8 CDK1 CDX2 CENPF CENPT CISD1 CLDN1 CMTM8 COL17A1 CYP2C18 CYP2S1 DDIT4 DLL1 DPY30 DPYD DSG3 DYNLL2 ELANE ENPP2 EPS8 FTCD FTSJ3 GAD1 GALNT10 GART GKN1 GNA15 GNB3 GNG7 GPD2 GPR87 GPX3 GSDMC HMGA2 IL18 INPP4B IP6K1 IQGAP1 ITPR3 JAG1 KLRF1 KRT7 LAD1 LAIR2 LY6D MACF1 MBOAT2 MET MSLN MTAP MTHFD1 NLRP1 NLRP2 NOG NT5E OAS2 PADI1 PDE4C PIP5K1C PLCG1 POLR3GL PRKN PRSS3 PTGER2 RASSF4 RIC3 SATB1 SDC1 SEL1L SEZ6L SLC25A27 SLC2A8 SMOC1 SNAP25 SPP1 SRC STAT1 STS STX2 STXBP1 SULF2 TNFSF10 TRAF1 TRIM67 TUBA1C TYK2 UGT1A10 VAMP2 VDAC1 WASF3 XDH ZBED2 ZNF571
